Gene lists read by software from the paper's tables and supplementary files (Rummagene). Names were converted to human gene symbols, whatever the organism studied; row order is not kept.

Genes (11): THY1, GAPDH, SOX4, NES, CD44, ABCB1, CDH5, CADM1, SOX2, PROM1, ABCC3
Column: 41420_2022_1230_MOESM1_ESM.docx-0-Gene
Caption: scanned with a Gel imager (Tanon, China). The primers are shown in Supplementary Tables **1**  Supplementary information

Genes (28): CLCC1, HOXD9, NGFR, THY1, ASCL1, FUT4, HMOX1, PROM1, SLC16A1, POU5F1, ALDH1A1, SOX4, BMI1, CDH5, NFIB, CD44, NANOG, BOC, TCF4, CCND2, CHD7, SOX2, CADM1, CD24, SCAMP3, EGFR, SOX11, SLC2A3
Column: 41420_2022_1230_MOESM1_ESM.docx-3-Supplementary_Table_4_Markers_of_cancer_stem_cell_in_human_brain
Caption: scanned with a Gel imager (Tanon, China). The primers are shown in Supplementary Tables **1**  Supplementary information

Genes (32): MSI1, SCAMP3, HMOX1, BOC, CLCC1, CHD7, CD44, CADM1, HOXD9, GBA1, NFIB, CD24, NANOG, CTNNB1, EGFR, SOX4, NGFR, TCF4, SOX11, BMI1, THY1, SOX2, PROM1, ALDH1A1, SLC2A3, NES, CCND2, FUT4, ASCL1, POU5F1, CDH5, SLC16A1
Column: 41420_2022_1230_MOESM1_ESM.docx-3-Supplementary_Table_4_Markers_of_cancer_stem_cell_in_human_brain_2
Caption: scanned with a Gel imager (Tanon, China). The primers are shown in Supplementary Tables **1**  Supplementary information

Paper: PMC9622861
